Source: Rummagene, which extracts columns of genes from supplementary tables. Genes are given as human symbols even where the study used another organism, and not in the table's order.

Genes (267): GUSB, TNFSF12, CSNK2B, NR1H2, MSRA, TSPO, CYB5R1, GNPTG, PAF1, NDUFS2, CCM2, ISY1, METRNL, TPRG1L, PSMD4, RALY, PGAM1, MPDU1, VPS18, DUSP23, LIMD2, SYNGR2, POLR2C, COPE, GSTK1, ADAP1, ALDOA, COX5B, AP2S1, ATF4, COX7A2, PSMB3, PSMB4, ATOX1, SLC75A1, SLC68A1, TMEM205, RHBDD2, AURKAIP1, SCAND1, TIMM17B, BRMS1, IER5L, POLR2J, PEF1, ATP5F1E, PKM, MANBAL, TIPE2, INAFM1, CD2BP2, CNPY3, CTDNEP1, RNF181, ORMDL2, HLA-A, TMEM179B, COX8A, CYBA, VPS25, BLOC1S3, BCAP31, PHF23, UBALD2, CNPPD1, HOMER3, PMF1, SURF1, NFKBIL1, OST4, OTUB1, CLTB, LMAN2, C19orf25, H2AJ, ELOF1, NAA60, TNIP2, CHMP4B, PSENEN, NDUFA1, MMP24OS, CYB5R3, CAPNS1, BBC3, LSM10, FAM32A, GPX1, SCNM1, GEMIN7, CSTB, RFXANK, RNH1, DCTN2, ZNF787, IK, SNRNP35, NDUFA2, SART1, PRELID1, JTB, LYPLA2, NEDD8, OSGIN1, SLC66A2, CMTM3, ING4, CORO1A, NRBP1, GALK1, CPNE2, AGPAT2, ROGDI, SRA1, CERS5, DNAJC4, BAK1, TMEM219, LAMTOR2, UBL5, TIMP1, LAMTOR1, DAGLB, ORAI3, BUD31, TRAPPC1, DEF6, VIM, PDCD6, VRK3, PSMD9, ARPC1B, TBCB, PGLS, INPP5K, PET100, NRM, STK16, DENND6B, JOSD2, DRAP1, SLC66A1, UQCR11, ZFAND2B, S1PR4, ZNF524, GSTO1, ZDHHC12, MPST, MYL6, FKBPL, PPP1CA, MGAT1, BIN3, SLC25A11, VPS28, CYB561D2, SVBP, C11orf68, COX6B1, EIF4EBP1, DCTN3, ACOT8, TINF2, B3GALT4, CAPZB, SRSF9, TMED1, COPS7A, ADPRS, OAZ1, TCTA, COX7B, NANS, PRSS36, TUBB4B, SERTAD1, RNF167, TUSC2, TOR2A, UBE2J2, PSMB10, SAT2, NUDT22, ZNHIT1, NICOL1, CTSD, TADA3, FAM89B, IFT20, MAD2L2, CCND3, PLEKHO1, NUCB1, SSU72, TMEM115, PRDX5, PLEKHJ1, TPI1, KCNQ1, DHRS7B, NAA38, DTNBP1, BAX, RABAC1, SERF2, SMUG1, UBAC1, PCBP2, HYAL2, ARPC4, NT5C, PFDN5, ARF5, WDR83OS, TWF2, ILK, TMEM11, RPN1, MRPL28, HDGF, PPP1R35, RAB4B, UBL7, RRAGA, GPANK1, RPS6KB2, ZMAT5, BAD, NFKBIB, PRAF2, COMMD5, CFL1, BLOC1S1, EVA1B, STX5, EIF1, RAC2, RTL8C, MIEN1, GET3, IL2RG, KXD1, S100A4, PSME1, SNAI3, ELOB, ARHGDIB, PSMD13, TUBA4A, TAF10, UBC, SH3BGRL3, LAMTOR4, BATF, TST, CORO1B, C6orf47, SMIM29, EXOSC4, UBE2M, MED11, TRAPPC3, EFNA4, PPP4C, TAPBPL, TMEM216
Column: 41590_2019_347_MOESM3_ESM.xlsx-Gene_symbols-m5_b

Genes (263): SSBP1, PIGBOS1, SPMIP4, CISD1, VPS45, TAF9, COPS4, CALM1, FUNDC1, TARS1, KLRB1, FXR1, HYLS1, PYURF, MTRES1, NAA20, MRPL39, METTL5, UTP18, TMEM230, RAN, PEX7, ALG14, ETFA, MRPS22, TIMM9, NDUFA12, TRIAP1, EIF5B, GLRX3, RPP30, MAGOHB, COX16, ESD, CWC27, PSMG2, POC5, UTP3, DSTN, GTF2F2, HNRNPD, TXNDC15, LSM5, SNAPC5, TATDN1, MAIP1, ZCRB1, RIDA, PNO1, MRPL1, LYAR, MRPL18, CACNA2D3, MRPS10, RWDD2B, AK6, RBIS, NOL10, C12orf75, TMEM242, DPY30, SKP1, PIGP, NDUFB5, HAUS1, CYB5B, GGPS1, ANAPC10, HDAC8, XPA, STEEP1, CCT8, PSMA3, HSPA8, GLRX2, FDX1, SLC25A33, CNOT10, ZNF766, MKKS, CPSF3, SET, SPCS2, PSMC2, NIFK, COX7A2L, BCCIP, MED6, ALG8, CHCHD4, SSB, FH, SUGT1, CENPH, PFDN4, MTCH2, RPF1, MPLKIP, KDELR2, CBX1, MRPS16, SEC61G, ATP5MK, H2AZ2, ACAT1, CHRAC1, LRR1, TMEM126A, HMGN3, GGCT, TIMM21, MNAT1, GTF2H5, RARS1, DNTTIP2, INTS12, MCUB, STARD7, DNAJC15, DUSP12, SNX12, DCUN1D5, PLGRKT, SUMO3, TMA7, ZNF57, MFF, NSMCE2, SERP1, PSMD14, HSPE1, ATP5PB, TMEM69, GNL2, CCT5, BFAR, LPXN, SS18L2, UAP1, TCEAL8, VDAC1, NUDCD2, GLT8D1, HIBCH, PMPCB, APOO, GON7, STRAP, RWDD1, CETN3, MRPS35, CLNS1A, ASCC1, TMEM254, GEMIN2, POLR2K, TXNL1, DDX1, CSTF3, ALG5, PCCA, UQCRC2, TMEM9B, UBE2D2, HPF1, ABRACL, RTN4IP1, LTV1, MESD, MICOS10, TBCE, RAB4A, MRPS28, GRPEL1, PRPF4, RPF2, TIMM17A, ADPRM, SNRPD1, SPCS1, VDAC2, HACL1, CRLS1, NDUFS4, TM2D2, BPNT1, TMCO1, SMIM30, CAMLG, BCDIN3D, RMND1, CACYBP, PSMA1, AIMP1, UPF3B, AAGAB, GNPAT, COMMD6, RSL24D1, ACAT2, SCCPDH, LDAF1, GTF2A2, BTG3, GTPBP4, CCDC59, UBE2N, GAR1, METTL18, INTS10, NDUFC2, RPA3, MRPL30, PDHB, MDH1, ATP6V1H, PSMG1, EIF3M, SUMO2, PPA2, SNRPB2, RALA, FKBP3, RNASEH2B, UTP11, IAH1, MRPL13, OLA1, ATP5F1C, CSTF1, TSPAN31, RAB9A, LIPT1, IFT25, CCT6A, PPA1, TMEM248, COPS8, HSP90AA1, NSA2, PCNA, PPIL1, SUB1, PSMD1, OSTC, IMMP1L, EXOSC3, KGD4, LSM3, ALKBH1, SNRPE, PHYH, TMEM14B, PET117, MRPS31, NDUFAF4, SRD5A3, NUP37, EIF2A, COA6, ERH, ATPAF1, NME7
Column: 41590_2019_347_MOESM3_ESM.xlsx-Gene_symbols-m6_b

Genes (263): EED, SMARCE1, YWHAB, DERL1, MTFR1, PPP1R2, COMMD10, COMMD8, TAF13, NDUFA5, BCAS2, MPHOSPH6, HPRT1, SAR1A, GIMAP2, PSMD12, REEP5, COPS2, GSKIP, EID1, STRN, GIN1, RMDN1, SNX2, CCDC112, PPP1CB, CBX3, RAB28, ISCA1, ETF1, ARF6, ZNF277, AGA, EIF3J, ZUP1, UGP2, ELMOD2, INIP, UNC50, ARL8B, TIGAR, INSIG2, AKAP7, DRAM2, ZCCHC10, ASNSD1, PDCD10, RWDD4, DUSP11, ACTR6, OTULINL, C1D, GDI2, CYCS, HDHD2, PCMT1, TBPL1, YIPF5, CCDC90B, PSMA2, IFT88, ALG6, TRMT10C, HMGB1, GPN3, COX15, VMA21, TMEM87A, GIMAP4, KYAT3, UBE2K, RTCA, PNRC2, MMGT1, LOC102724200, CHN2, NIPA2, ECHDC1, SKA2, DTWD1, RAB11A, RBM7, PPP2CA, PPP1CC, METTL25, SREK1IP1, SMNDC1, WDR41, GHITM, HNRNPA2B1, CMPK1, BET1, ARLN, ATL3, MAPRE1, SDHD, FRA10AC1, TIPRL, DERA, AP3S1, TXNDC9, ATPSCKMT, UBE2E1, SRP54, PTPN2, BCAP29, GLUD1, PTGES3, NETO2, FNTA, ARF4, PCGF6, BCAT1, NSF, NSL1, SGK3, CIAO2A, SMIM8, TRA2B, PSMC6, SRP9, RANBP6, SNX14, MORF4L2, TMEM41B, LLPH, SMIM14, SHLD3, ZBED8L, MAT2B, ARL4A, ANAPC13, CNOT8, ARL6IP1, BORCS7, CEPT1, PDCD4, MOB4, TSNAX, PTP4A2, ATP6AP2, VTA1, SPOP, PPP6C, CGRRF1, GPBP1, EEF1E1, TPD52, BTF3L4, RBM27, TSN, ITGB3BP, IER3IP1, FBXO45, XRCC5, MICU2, VPS26A, TRIM13, EMC2, C5orf15, TMED2, BMI1, DNAJB9, SSR1, LYPLAL1, UBE2G1, HNRNPA1, PAIP2, CASP3, RRAGC, CENPQ, MORF4L1, MSMO1, CMAS, SRP19, ATG5, CDC37L1, KBTBD3, SCOC, CRIPT, TCEA1, DENR, DYNLT3, PGRMC2, DPM1, ETFRF1, HCCS, RABGEF1, HIGD1A, PSMD6, RNF139, EIF1AX, SLC39A9, TMEM126B, ORC4, MPC1, MZT1, MOSPD1, RARS2, PEX2, PPP2CB, DLD, SNRNP27, TMT1A, CNIH1, VBP1, TGDS, PLPBP, SAR1B, MED4, DCTN6, SEC62, SCFD1, SLC66A3, UBXN8, ATG4C, SMU1, SYPL1, BLOC1S2, CDV3, TMEM70, AP1S2, PSMD10, LUC7L2, SMAP1, CCNC, RFK, SPTSSA, NUDT4, CALM2, NIPSNAP3A, PITPNB, ACTR10, EIF4E, LARP7, GLMN, UBE2V2, SPCS3, HAT1, FBXO8, CCNI, TPRKB, SELENOF, VTI1B, MED7, C11orf58, SSR3, CLN5, SRSF3, LIPA, YWHAZ, OCIAD1, NFYB, MAPK1IP1L, CEBPZOS, STK17A, TPMT, HNRNPA3, ARL6IP5, BBS12, TBL1XR1, FAM204A, CMC1
Column: 41590_2019_347_MOESM3_ESM.xlsx-Gene_symbols-m7_b

Genes (176): GPR146, HEPACAM2, CA1, BPGM, TMC5, PIM1, ESPN, KLF1, TESC, TSPO2, POLL, OSBP2, CRAT, LGALS3, ASCC2, HMBS, KEL, MRC2, TBC1D22B, RANBP10, SMIM1, SELENBP1, VWCE, TNS1, SMIM5, STRADB, BAG1, LYL1, RIPOR3, ANKRD9, HPS1, BCAM, DPM2, SNCA, EMC3, GLRX5, AQP1, FTL, PPP2R5B, MT-ND2, FAXDC2, GUK1, LRRC75A, SLC38A5, MXI1, YBX3, CR1L, FKBP1B, HBD, PTPRN, UBB, CTSE, HBB, ALAS2, MT-CO1, DMTN, FKBP8, KRT1, TUBB2A, TPGS2, HBM, YY1AP1, GSPT1, PBX1, PI3, TSPAN5, MT-ND4, ERMAP, SIAH2, SHISA4, BCL2L1, HBG2, KLC3, CDC34, HEMGN, MT-CO2, OPTN, ADIPOR1, IFIT1B, TMEM63B, MCOLN1, FBXO7, TMCC2, UBXN6, GYPB, CARM1, PCSK1N, RNF123, MT-CO3, MT-ATP6, SPTA1, SLC4A1, NEDD4L, TRIM58, MT-CYB, GYPA, TANGO2, MFSD2B, CAPN12, CNIH3, DCAF6, TMOD1, RBM38, GATA1, HBQ1, TSPAN7, C9orf78, ODAD4, KANK2, RHCE, MBNL3, PIGC, PHOSPHO1, ACHE, NFIX, PLVAP, DCAF12, SLC25A39, PF4V1, CHPT1, PDZK1IP1, SMIM24, SFRP2, PRDX6, RUNDC3A, PIP5KL1, SLC6A8, NINJ2, MIMS2, THEM5, TMPRSS9, GFUS, RAB3IL1, BLVRB, BBOF1, UBA52, EPB42, IGF2BP2, PAGE2B, EIF2AK1, YPEL4, RHAG, SPTB, VCF1, LTBP2, GNAS, YBX1, AHSP, SOX6, ST6GALNAC4, PTMS, PTPRF, PLEK2, TAL1, TRIM10, SLC14A1, PCGF5, GMPR, MYL4, KLHDC8A, FECH, EMID1, SLC6A9, NPRL3, FRMD4A, PSMF1, ITLN1, HBA1, SHARPIN, TMEM158, ANK1, GYPC, RILP, MT-ND1, HAGH, OR2W3
Column: 41590_2019_347_MOESM3_ESM.xlsx-Gene_symbols-m10_b

Genes (130): PRPF39, ZNF224, ZMAT1, RSRC2, TTC14, MYEF2, GOLGA1, PTGR3, ZNF354B, KNTC1, PCF11, MT-ATP8, PRPF38B, ENTPD4, RIMKLB, NOL4L, TRIM52, TCP11L2, TIGD7, ZNF66, LTB4R2, ERV3-1, TTC32, TAS2R5, MT-ND4L, SLC23A2, INTS6L, SS18L1, RBM33, ODF2L, FNBP4, GGCX, HYPK, HNRNPH1, ATXN2, ZNF641, CCDC93, TSC1, TMEM181, GSAP, MFN1, UBE2V1, EBLN2, DDX17, ABCA5, ZDHHC6, ZNF655, MT-ND5, FBXL20, RCOR3, RELCH, PDE8A, RALGPS1, UVSSA, ZFC3H1, APPL2, ZNF594, RAD52, POLI, ARGLU1, KHDC4, ANKRD49, ZBTB37, PPP1R12B, MDM4, COL4A3, DDHD1, TTN, GATAD1, SYCP2, ZNF841, FCRL1, FYRD1, NPIPB3, FAM111A, ZNF587, PNISR, N4BP2L2, ITGB8, RNPC3, NAPB, POGZ, RHOBTB3, NPIPB4, ZSCAN30, PRKAB2, CREBZF, NKTR, ZNF700, ZNF558, ZNF83, DDX47, BBS1, DMTF1, NEU3, EPM2AIP1, TTC13, MFSD8, ABAT, EIF4A1, RSKR, SRSF11, USP49, DIP2A, PARP15, RBM25, DYNC1LI2, LUC7L3, TIA1, RDH5, ZNF23, ZDHHC23, DDX5, GSE1, CELF1, CAMK1D, GK5, NDUFAF7, TIAL1, CCDC14, OGT, SLC15A2, CUBN, KLF8, ZNF274, WDR19, MPHOSPH8, NECAP1, SEC61A2, ALG13
Column: 41590_2019_347_MOESM3_ESM.xlsx-Gene_symbols-m14_b

Genes (80): JAM3, MAP1A, SAMD14, GNAZ, ACSBG1, EGFL7, GFI1B, SYTL4, ITGB5, HGD, PF4, TGFB1I1, TTC7B, SPARC, GP9, SELP, PROSER2, LIPH, EHD3, ACRBP, TREML1, GAS2L1, STON2, MPIG6B, VEPH1, PTGS1, RAB6B, MYL9, RGS6, TPM1, SH3BGRL2, PROS1, PRUNE1, C1orf116, PCYT1B, PGRMC1, SMIM3, CLU, SMOX, VIL1, AQP10, PTCRA, TSPAN9, CFAP161, FSTL1, H3C10, NRGN, GP1BA, VWF, PARD3, CMTM5, GNG11, CABP5, ABCC3, CLEC1B, CALHM5, H2BC11, MT-ND6, CTDSPL, SEC14L5, SLC24A3, GP6, PPBP, RHOBTB1, MTURN, PLXNB3, TMEM40, PCSK6, LY6G6F, RUFY1, CLDN5, F2RL3, ABLIM3, ITGA2B, CTTN, ESAM, NT5M, ALOX12, KIFC3, MGLL
Column: 41590_2019_347_MOESM3_ESM.xlsx-Gene_symbols-m18_b

Paper: PMC6472965 (part 12 of 12)
